Gene lists read by software from the paper's tables and supplementary files (Rummagene). Names were converted to human gene symbols, whatever the organism studied; row order is not kept.

Genes (9): DNAJA3, AGXT2, ACSM3, AK4, HSCB, MRPL2, ECI1, CHCHD4, AK2
Column: jvms-81-418.nxml--Protein_name
Caption: By manual observation, 3 mitochondrial proteins that were only found during EGGD (**Table 4**)  Identified mitochondrial proteins found in serum of EGGD horseMIA40ACSM3HSCBDNAJA3ECI1AGXT2AK2AK4MRPL2

Paper: PMC6451916
